Paper: PMC11379981
Gene lists read by software from the paper's tables and supplementary files (Rummagene). Names were converted to human gene symbols, whatever the organism studied; row order is not kept.

Column: main.nxml-Table_1-Gene
Genes (5): ABCA1, ABCG1, CD36, GAPDH, SCARB1
